Paper: PMC8191742
Gene lists read by software from the paper's tables and supplementary files (Rummagene). Names were converted to human gene symbols, whatever the organism studied; row order is not kept.

Column: v1.xml-Table_I-Unnamed_4
Genes (7): FGB, VTN, COL14A1, EDIL3, COL12A1, HSPG2, COL16A1

Column: v1.xml-Table_I-Unnamed_6
Genes (7): TGFBI, AEBP1, VCAN, MXRA5, MFGE8, VWA1, PXDN
